Source: Rummagene, which extracts columns of genes from supplementary tables. Genes are given as human symbols even where the study used another organism, and not in the table's order.

Genes (6): GAA, MPG, QPCT, SERPINA1, TAT, TGM2
Column: v1.xml-Table_1-A_VN_1203_04

Paper: PMC3608463
